Paper: PMC7701342
Gene lists read by software from the paper's tables and supplementary files (Rummagene). Names were converted to human gene symbols, whatever the organism studied; row order is not kept.

Column: mmc3.xlsx-8_KEGG_genes-BL
Genes (171): CD38, ENPP4, EARS2, UROD, COQ5, CDO1, PNPT1, PGLS, UROC1, ALG11, HCCS, MGAT2, GART, ATAD2, ZMPSTE24, PAPSS2, PEMT, TPI1, PNPO, GCK, GSS, MOCS1, PAICS, BLVRA, GBA2, NAGS, NAMPT, ACYP1, PMVK, AASDHPPT, PSPH, MOCS2, G6PD, RPIA, MTHFR, GCLC, PON1, CARNS1, PTGS1, PRODH2, SLC27A2, DPAGT1, FTCD, KL, MMAB, KYNU, FECH, UGCG, LRTOMT, PGD, DBT, OAT, TPO, TREH, ITPK1, FAAH, TPK1, MPO, PCBD2, GPHN, MTR, MDH1B, ATIC, ESD, RARS1, ALDH6A1, DHFR, PISD, GLCE, UQCRFS1, GNS, PFAS, SRM, TAMM41, MTHFD1, TALDO1, NFS1, CP, HGD, FPGS, ADSL, NUS1, CANT1, DGAT1, GGH, TRIT1, UROS, FH, ASPDH, HMGCR, UMPS, PNP, ENOSF1, NUDT13, HLCS, CPOX, ALPL, PDE6A, ENGASE, GPI, LIAS, GMDS, FAH, CARS1, PDXK, PTGIS, HMBS, ALG3, ASAH2, SDHB, OGT, EPRS1, ACLY, ALLC, CHKB, NTPCR, AMDHD1, CYP1B1, APIP, UCK1, ABHD12, SQLE, CMAS, MPI, CAT, HMGCLL1, CHDH, TAT, GALC, GLA, DEGS1, ASS1, PGS1, GGCX, CYP7A1, CEL, ENPP2, DERA, CENPV, AMD1, MIOX, RFK, NADK2, GLS, GSR, TPMT, PDE8A, HSD17B3, AGL, PPCS, TYMS, CYP11A1, URAD, ALG10, PLPBP, GALT, NAGLU, ADH4, ITPA, PGAM2, DCTPP1, ALG13, MOGS, HDDC2, PGK1, GAPDH, UXS1, ADI1, DOLK, CHURC1-FNTB, AGPS

Column: mmc3.xlsx-8_KEGG_genes-ES-like
Genes (152): PNPT1, PDE8A, CPOX, GGCX, GART, HMGCLL1, NFS1, TPK1, ADH7, NAGS, APIP, AMDHD1, TREH, PRKACA, GCLC, BLVRA, ALDH6A1, EARS2, IDH1, MOCS2, ADSL, UGCG, EPRS1, MOGS, NAMPT, DCTPP1, ENPP2, GAPDH, MT-CO1, TAMM41, TALDO1, ALG3, ASS1, PGD, DGAT1, ENOSF1, ADSS2, FPGS, GNS, GSR, SQLE, ENGASE, CARS1, XYLT2, CHKB, HLCS, CHDH, GOT2, MTR, ALLC, RFK, FAH, PPCS, DERA, AMD1, CHURC1-FNTB, ENO3, MTHFR, UROD, NAGLU, PGLS, CAT, CARNS1, ENPP4, PDE1C, UXS1, PAPSS2, GGH, ASPDH, RARS1, GMDS, CYP7A1, ALG10, GPI, ALPL, OGT, SDHB, GMPS, TKT, GPHN, PIP4P1, DBT, ASAH2, CHAC2, DPAGT1, GALC, MDH1, PAICS, PISD, TAT, PTGIS, ABHD12, KYAT3, NUS1, CDO1, PMVK, ATIC, CP, PSPH, UQCRFS1, CEL, GLA, FH, ESD, MTHFD1, GLCE, UROC1, NADK2, FAAH, LRTOMT, SMS, FTCD, PON3, SAT2, MRI1, SLC27A2, BST1, KYNU, ATAD2, MOCS1, ITPK1, LIAS, KL, COQ5, CYP11A1, HMGCR, GCK, TPO, TPMT, G6PD, OAT, DOLK, PFAS, GLS, UCK1, ITPA, UMPS, HCCS, GALT, MT-ND2, PDE6A, DEGS1, UROS, HMGCS1, GSS, GBA2, PRODH2, PLPBP, NPEPL1, AGL, AASDHPPT, ALG13

Column: mmc3.xlsx-8_KEGG_genes-PEB
Genes (132): ENPP4, CPOX, ALDH6A1, UXS1, PRKACA, ALAS1, HGD, TAT, SQLE, TPK1, FPGS, PON3, CHAC1, CARS1, UROC1, BLVRA, ENPP2, MGAT2, DBT, AARS2, CARNS1, PNPT1, GALK2, LGSN, GBA2, PLPBP, EARS2, TRIT1, MRI1, GGH, DERA, ALG13, CMAS, TKTL2, MPO, COQ5, DCAKD, TPMT, PMVK, ITPA, PPCS, HLCS, ALPL, ATP4A, SMS, GPHN, GCLC, MDH1B, MTHFR, GYS1, CAT, TPI1, GALC, PCBD1, ABHD12, CHDH, SDHB, ASAH2, AMD1, GSS, MMAB, MTR, PDE1A, ALG10, DOLK, GMPS, PTGS1, AGL, CTPS2, PAPSS2, NT5C1A, FBP1, CEL, DPAGT1, GAPDH, AMDHD1, SEPHS1, ITPK1, UMPS, PRPS2, LCLAT1, DCTPP1, RRM2B, GLS, KL, DHFR, PFAS, GART, PSPH, ASS1, OGT, PTGIS, PGK1, ALG11, GGCX, ALLC, PGS1, HSD17B3, EPRS1, MT-CO1, KYNU, PDXK, PRKD3, FBXO17, CP, CD38, MOGS, FAH, HMGCR, TALDO1, NAGS, ENO4, NUDT13, MTHFD1, GLA, HAGH, TREH, ACLY, UQCRFS1, UGCG, ALG3, FAAH, CHURC1-FNTB, HADHA, NFS1, MAT1A, PISD, GCK, MPI, ATAD2, CHKB, GLCE

Column: mmc3.xlsx-8_KEGG_genes-PFF
Genes (161): CAT, MOCS1, HGD, FPGS, TPK1, RFK, PLPBP, HMGCR, ACLY, PKM, FBP1, AASDHPPT, PTGS1, ADSL, UXS1, PEMT, FH, PTGIS, MTHFD1, PGK1, HSD17B3, FAH, GMDS, ESD, MGAT3, TREH, DERA, MTHFR, GPI, CP, GPD1L, ALAS2, TPO, UROD, DOLK, GBA2, CDO1, NAMPT, UCK1, PGS1, MTR, NAGS, AMDHD1, PDXK, GLA, GAPDH, PCBD2, ATAD2, RPIA, AMD1, UMPS, HMOX2, AGPS, CYP11A1, CENPV, SLC27A2, GALC, APIP, MPO, PYCR1, HCCS, PAICS, OGT, MPI, PGLS, ALLC, HAGH, PDE8A, ASAH2, PPCS, PFAS, DPAGT1, COQ5, UQCRFS1, CMAS, TPI1, OAT, CHKB, SMS, SDHB, HLCS, CYP1B1, AGL, GCK, HDDC2, ALG3, PON3, ENOSF1, CYP7A1, ITPA, CARNS1, UROC1, HMGCLL1, ENPP4, GGCX, PRODH2, CHDH, MGAT2, SAT1, ATIC, EARS2, MT-CO1, GSR, PDE6A, MOCS2, CPOX, PISD, GPHN, UROS, GLCE, NUS1, MOGS, PGD, GNS, PMVK, GCLC, FTCD, RARS1, DBT, FECH, CD38, EPRS1, CEL, DEGS1, ZMPSTE24, MT-ND5, ABHD12, TAT, DGAT1, MMAB, G6PD, GART, CARS1, GALT, GSS, GLS, BLVRA, UGCG, GLUL, NUDT13, ITPK1, FAAH, ALG10, NAGLU, CHURC1-FNTB, ALG11, NADK2, HMBS, ASS1, NPEPL1, GGH, ENPP2, TAMM41, TALDO1, TRIT1, KYNU, ALG13, PAPSS2, PSPH, ALPL, KL

Column: mmc3.xlsx-8_KEGG_genes-BL_ES-like
Genes (140): TRIT1, LIPC, GNS, NUS1, GCLC, PIP4P1, PDE8A, PON3, GGCX, DBT, PCBD2, GLA, PISD, ALG13, PNPO, UMPS, FTCD, PFKL, ASS1, ALDH6A1, HMGCLL1, HMGCR, KYAT3, GALT, MTHFD1, ALG10, CP, UGCG, CARNS1, GLCE, ENGASE, PGK1, URAD, KYNU, GSR, MOGS, GGH, UCK1, CPOX, UQCRFS1, SQLE, ENOSF1, CARS1, PGD, KL, GART, LTA4H, HMGCS1, GALK2, PANK1, PAICS, PFKFB1, OGDHL, ATP12A, PFAS, GCK, NPEPL1, PTGS1, AMPD1, PRKACA, MOCS2, FAR1, GSS, NAGS, MDH1B, PLPBP, IDH1, SRM, CTPS1, NT5C3A, AGL, FAAH, ALDOB, ITPK1, FUCA1, AMDHD1, MTR, EARS2, PDXK, HACD2, NADK2, ATIC, ALAS1, GPHN, EPRS1, DPAGT1, CHURC1-FNTB, ALG11, GBA2, ENO4, RFK, DHFR, ITPA, PYGL, MAT2A, CHDH, GPI, UROC1, PKLR, PNKD, RPIA, PTGIS, DOLK, CYP7A1, PDE6A, DERA, MTHFR, HLCS, AMD1, ENPP2, PAPSS2, COQ5, AASDHPPT, ASAH2, TPK1, POMT2, PXDN, CD38, IDO1, OGT, ACYP1, NAGLU, NUDT13, PRODH2, MMAB, TPMT, ADSL, MGAT2, MOCS1, PGS1, CHKB, MPO, GLS, CANT1, NAMPT, NFS1, HGD, SAT1, GPD1L, UXS1

Column: mmc3.xlsx-8_KEGG_genes-PEB_PFF
Genes (150): UROC1, PGLS, UQCRFS1, ITPK1, ENPP2, SLC27A2, MPI, MTHFR, HAGHL, PLD1, MMAB, PTGIS, MOCS1, TKTL2, TALDO1, CP, DDAH1, EARS2, FPGS, PAICS, CHDH, PGS1, ABHD12, ITPA, ACLY, RNPEPL1, TRIT1, UMPS, UXS1, MT-ND5, NADK2, GLS, GAPDH, PRODH2, GCLC, GMDS, PANK2, MOCS2, CD38, NAGLU, GNS, TPO, CMAS, SEPHS1, MT-CO1, CEL, PDE1A, ADH7, OGT, FAAH, FH, ENOSF1, UCK1, LARS2, IDNK, PON3, HLCS, ASS1, SQLE, MGAT3, ESD, PDE6A, ALAS1, CHAC1, GLCE, CHURC1-FNTB, XYLT2, CYP1B1, AASDHPPT, ALG3, PAPSS2, OAT, GPHN, ALG10, GALC, PGD, DPAGT1, GART, CPOX, AGPS, CARS1, PFAS, GALT, GGH, TAT, MTR, KL, DEGS1, ALPL, HGD, MOGS, NPEPL1, CARNS1, FBP1, PPCS, PIP4P1, FTCD, PTGS1, CHKB, GLA, DGAT1, TAMM41, ZMPSTE24, ALG13, HDDC2, GGCX, UGCG, EPRS1, FECH, ASAH2, TPK1, GPD1L, DOLK, ALDH6A1, HMGCR, ALLC, ADSS2, ASPDH, FAH, TPI1, RFK, PRKACB, SDHB, PIK3CD, NUS1, TREH, MTHFD1, ATIC, RRM2B, MGAT2, NAGS, ENPP4, AMD1, HMGCLL1, ATAD2, AMPD3, ALG11, PCK2, APIP, GLUL, KYNU, GSS, SRM, AARS2, PEMT, MPO, PGK1, PLPBP, DBT, PSPH
